Source: Rummagene, which extracts columns of genes from supplementary tables. Genes are given as human symbols even where the study used another organism, and not in the table's order.

Genes (9): ASB16, DGKQ, EPDR1, FDFT1, LRP3, MS4A6A, RERE, SPTBN1, TMUB2
Column: fgene-12-728563.nxml--Gene
Caption: results that have been reported to be related with BMD according to previous studies. **Table 1**  Ten of the top 20 significant genes and related studyDGKQFDFT1Cdc42LRP3TMUB2ASB16REREMS4A6AEPDR1SPTBN1

Genes (500): ABCB9, ACADVL, ACP2, ACSS2, ACYP1, ACYP2, ADAM15, AK9, AKAP10, AKAP11, AKAP7, AKIP1, ALS2, AMT, ANKRD10, ANKRD55, AP1B1, AP3D1, AP4E1, APEH, ARF3, ARF4, ARHGAP15, ARHGAP27, ARHGEF19, ARHGEF3, ARID1A, ARIH2, ARL14EP, ARRDC2, ASB3, ATE1, ATF1, ATG7, ATP6V0D1, AXIN1, AXIN2, B3GALT6, B9D2, BAG5, BAMBI, BANF1, BAZ2A, BCKDHA, BCKDK, BCL2L11, BECN1, BICD2, BLK, BORCS7, BSCL2, BTN2A2, BTN3A1, BTN3A2, C1orf122, C5, CACNB3, CASP7, CBX6, CCDC117, CCDC12, CCDC170, CCDC92, CCNL1, CCR1, CCR3, CCS, CD44, CDC42, CDK9, CDKN1B, CDS2, CEP89, CEP95, CERS5, CES2, CFD, CHMP4B, CHRNB1, CHST13, CIB1, CITED4, CKB, CKLF, CLDN5, CLHC1, CLYBL, COPS3, COX14, CPEB2, CPEB4, CPED1, CPT1A, CREB5, CRELD2, CRIPT, CSF1R, CSTPP1, CTBP1, CTNNB1, CTPS1, CTSB, CTSS, CTSW, CWF19L1, CXCR2, CYB5D1, CYBRD1, CYTH1, DAB2, DBNDD1, DCAKD, DCP2, DCXR, DDX17, DDX23, DDX5, DDX59, DECR2, DEF6, DEF8, DFFA, DGKQ, DHRS1, DHRS12, DIP2A, DIP2B, DNAJA3, DNAJC15, DOCK8, DPYSL4, DUSP3, DYNC1LI2, ECHDC2, EDEM2, EFEMP2, EIF2B2, EIF2S2, EIF5, EIF6, ELP5, EP300, EPDR1, EPHA4, EPHB4, EPRS1, EPSTI1, ERO1A, ERP27, EXOSC2, EXT1, FAAP24, FADS1, FADS2, FAM174A, FAM177A1, FAM89B, FAXDC2, FBLN5, FBN2, FBP1, FCHO2, FDFT1, FGD3, FHL3, FIBP, FKRP, FLCN, FOXRED2, G6PC3, GABBR1, GAK, GAL, GCAT, GGT7, GLS, GMDS, GNA12, GOLGB1, GPR141, GPR19, H1-0, H2BC12, H4C8, HACD3, HBQ1, HBZ, HEBP1, HIBADH, HIF1AN, HLA-E, HLA-F, HLA-G, HLX, HM13, HMGN4, HNRNPK, HNRNPUL1, HOXB2, HP, HROB, HSD17B11, HSPA1B, HSPA4, IGFBP7, IL11RA, IL12RB1, INKA1, INPP5B, INSC, INSIG2, INTS5, IQCB1, IQGAP1, ITGAX, ITIH4, JOSD1, JUP, KANSL1, KANSL2, KIF1B, KLHDC10, KLHL8, KMT5A, KREMEN1, KYAT3, L3MBTL3, LACTB, LACTB2, LAP3, LDHC, LEMD3, LGALS1, LGALS2, LGR6, LIMA1, LIME1, LIMK2, LITAF, LNPK, LPCAT2, LRIG1, LRP3, LRRC1, LRRC45, LRRC8B, LSS, LY6G5C, MAD2L1BP, MADD, MANBA, MAP1LC3A, MAP2K2, MAPKAPK3, MARCO, MARK3, MBNL1, MED16, MED19, MEOX1, MERTK, MFHAS1, MGMT, MICB, MKKS, MKRN2, MLH3, MMD, MOB3C, MOV10, MRPL20, MRPL52, MRPS6, MS4A14, MS4A2, MS4A3, MS4A4A, MS4A6A, MS4A7, MSRA, MTFP1, MTMR11, MTMR3, MTMR9, MTOR, MUTYH, MYH9, MZF1, NBL1, NCKIPSD, NCOA7, NDST2, NFATC1, NIBAN2, NICN1, NIN, NINJ2, NME1-NME2, NME4, NME8, NMRAL1, NMT1, NOA1, NOL12, NPRL3, NQO1, NR1H3, NRIP3, NSF, NSMCE4A, NSUN2, NSUN4, NT5C2, NT5C3B, NT5DC3, NT5E, NT5M, NUFIP2, OXLD1, PANK2, PANX2, PDCD5, PEAK3, PGP, PHAF1, PHF11, PHF13, PIAS4, PIEZO1, PIGN, PIGV, PIK3IP1, PILRB, PISD, PLXNB2, PNKD, PNPO, POC1B, POLR1H, POLR3K, PPP1R11, PPP1R3B, PPP2R3C, PRDX5, PRKD2, PRMT2, PRORP, PRR14, PSME4, PSTPIP1, PTPN1, PTPN7, QRICH1, RAB11FIP4, RAP1GAP, RBM6, RBPJ, RERE, REV1, RHD, RHOC, RILPL2, RMI1, RMND1, RPA1, RPL10A, RPL13, RPP21, RTN4, RUNDC3A, RWDD2A, SAMD3, SAT2, SCP2, SENP2, SENP7, SERPING1, SF3A1, SF3A3, SH2D3C, SH3BP1, SIRAL2, SKAP2, SLC11A1, SLC18B1, SLC22A16, SLC25A13, SLC25A39, SLC2A8, SLC39A3, SLC45A4, SLC48A1, SLC4A1, SLC61A1, SLC71A2, SLC7A9, SMAD3, SMAD5, SMOX, SND1, SNRNP25, SNTB2, SNX11, SPAG9, SPATA13, SPATA20, SPATC1L, SPG7, SPI1, SPTBN1, SRP54, SSH2, SSR1, SSU72, ST7L, ST8SIA4, STAT6, STK17B, STK32C, STOX1, STT3A, STX4, SUMF1, SUN2, SUPT3H, SURF6, SUSD3, SYNE2, TCF25, TDRD9, TEF, TEK, TESMIN, TFCP2, TGFBI, TGFBR2, THBS3, TIMM10, TIMM22, TIMP2, TMEM101, TMEM254, TMEM258, TMEM263, TMEM97, TMEM9B, TMT1A, TMUB2, TNFRSF18, TNFRSF4, TNFSF12, TNNC2, TNRC6A, TOB1, TPM2, TRADD, TRIM10, TRIM38, TRIP11, TRPC4AP, TSC22D2, TSPAN3, TTC16, TTC38, TUBB3, UBA7, UBE2E3, UBTF, USP4, USP48, UTP11, VASP, VMA12, VNN1, VNN2, VPS28, WARS2, WDFY2, WDR83OS, WDSUB1, WLS, XBP1, XKR6, YBEY, ZBED4, ZBTB48, ZDHHC18, ZFAND2A, ZFP90, ZGPAT, ZKSCAN4, ZNF502, ZNF605, ZNF641, ZNF668, ZNF683, ZNF689, ZSCAN9, ZXDC, ZYG11B
Column: Table_1.XLS-significant_genes-KIAA1530
Caption: as well, such as rs10085549, rs1073, and so on. They can regulate seven genes. **Supplementary Material**  Predicted genes  Click here for additional data file

Paper: PMC8456003
